Paper: PMC6010271
Gene lists read by software from the paper's tables and supplementary files (Rummagene). Names were converted to human gene symbols, whatever the organism studied; row order is not kept.

Column: pone.0199321.s003.docx-0-Gene
Caption: 148 variants identified. Characteristics of those 109 variants with uncertain significance are summarized in **S3 Table**  Characteristics of the isolated 109 variants of uncertain significance according to the American College of Medical Genetics and Genomics (ACMG) classification in the 57 patients.(DOCX)  Click here for additional data file
Genes (58): SCN1A, LGI1, CACNB4, JRK, SCN3A, SCN8A, CHRNB2, CNTNAP2, CACNA1H, LIAS, TBC1D24, GRIN2A, SPECC1, GABRD, GABRG2, CHRNB3, PRRT2, GJA8, GRIK1, ME2, PCDH19, CHRNA4, CHRNA2, NRXN1, FOLR1, KCNQ2, CACNA1G, ADGRV1, LGI4, EFHC1, SCN9A, SZT2, PRICKLE1, CLCN2, NDE1, CASR, CHD2, SPTAN1, KCNQ3, CHRNA7, CACNA2D2, OPRM1, GRM4, ZEB2, CACNA1A, TPP1, KCNMA1, SCN2A, GABRB3, STXBP1, SLC25A22, SCN1B, PNKP, EFHC2, ALDH7A1, EPM2A, MFSD8, UBE3A

Column: pone.0199321.s001.docx-0-Gene_Symbol
Caption: KCNMA1, OPRM1, GRIN2A, and CHRNB3. Detailed features of the 111 genes are described in **S1 Table**  The 111 targeted genes in the epilepsy gene panel of this study are listed.(DOCX)  Click here for additional data file
Genes (98): CHD8, CHRNB3, SYN1, SPTAN1, GRIK1, SCN8A, CHRNA2, CACNB4, ZEB2, SLC19A3, NECAP1, DOCK7, SCN1B, ME2, GRIN2B, PCDH19, CTSD, MFSD8, NHLRC1, KCTD7, CACNA1G, ST3GAL3, PNKP, SCN1A, PPT1, ARHGEF9, CHD2, OPHN1, SRPX2, CPA6, GABRB3, EFHC2, UBE3A, PNPO, DNAJC5, FOXG1, CACNA1H, KCNJ10, CLN3, GABRA1, NRXN1, GAMT, ST3GAL5, GRIN2A, SCN2A, GRM4, OPRM1, CSTB, VRK2, GATM, ADSL, KCNQ3, PLCB1, FOLR1, KCNMA1, CHRNB2, PRRT2, PHF6, ABAT, GABRD, BRD2, CLN5, TPP1, CNTNAP2, ALDH7A1, CACNA2D2, PRICKLE1, CLN6, TBC1D24, CACNA1A, NEU1, STXBP1, SLC25A22, ARX, GABRG2, POLG, EFHC1, CHRNA4, SCN3A, NDUFA1, SZT2, KCNT1, EPM2A, GPHN, SCN9A, LIAS, PRICKLE2, TCF4, DYRK1A, MECP2, KCNQ2, LGI1, HCN1, LGI4, CDKL5, GNAO1, CLCN2, GOSR2
